Source: Rummagene, which extracts columns of genes from supplementary tables. Genes are given as human symbols even where the study used another organism, and not in the table's order.

Genes (6): C2 C3 C4A C5 C6 C7
Column: FSN3-13-e4747-s002.xlsx-sample_key-Unnamed_1

Paper: PMC11830569
